Gene lists read by software from the paper's tables and supplementary files (Rummagene). Names were converted to human gene symbols, whatever the organism studied; row order is not kept.

Genes (41): TSHZ2 TFAP2C NFATC2 PMEPA1 STX16 CTCFL PTPN1 ADNP KCNG1 TUBB1 ZBP1 NPEPL1 CYP24A1 AURKA SYCP2 PFDN4 ZFP64 EDN3 PCK1 BMP7 BCAS4 PHACTR3 RAB22A SALL4 SPO11 DOK5 RAE1 MC3R CSTF1 MOCS3 ATP9A RBM38 ZNF217 CTSZ ATP5F1E NELFCD DPM1 CBLN4 VAPB GNAS BCAS1
Column: gb-2007-8-8-r168.nxml--Locus_name
Caption: This 8 Mb region of pig chromosome **1**  List of manually annotated pig lociPTPN1C17H20orf175CH242-7P5.3PARDB6BCAS4ADNPDPM1MOCS3KCNG1CH242-277I8.2CH242-277I8.1NFATC2CH242-277I8.4ATP9ASALL4CH242-209L2.2CH242-209L2.1CH242-511J12.1ZFP64CH242-300K12.1TSHZ2ZNF217CR974566.1CH242-271L5.2CH242-27L15.1BCAS1CYP24A1PFDN4DOK5CR956648.2CR956648.3CBLN4CR956393.1MC3RC17H20orf108STK6CSTF1C17H20orf32CR956640.5C17H20orf43C17H20orf105C17H20orf106TFAP2CCH242-255C19.2CH242-266P8.1BMP7SPO11RAE1RNPC1CTCFLCH242-37G9.1PCK1ZBP1TMEPAIC17H20orf85C17H20orf86PPP4R1LRAB22AVAPBSTX16NPEPL1GNASTH1LCTSZTUBB1ATP5EC17H20orf45C17H20orf174EDN3PHACTR3SYCP2

Paper: PMC2374978
